Paper: PMC8185942
Gene lists read by software from the paper's tables and supplementary files (Rummagene). Names were converted to human gene symbols, whatever the organism studied; row order is not kept.

Column: 13046_2021_1996_MOESM1_ESM.docx-0-Name
Caption: in a 5% CO2 incubator with appropriate cell culture medium according to ATCC guidelines (**supplementary materials**)  Additional file 1
Genes (15): GPD2 EMX2 LHFPL3 BICDL1 GPD1 EGLN3 HMGCS2 SLC6A19 WDR72 FLRT3 TRNP1 TMEM125 SMTNL2 SMIM24 UGT3A1
